Gene lists read by software from the paper's tables and supplementary files (Rummagene). Names were converted to human gene symbols, whatever the organism studied; row order is not kept.

Genes (9): F8 F5 ATP5PF F10 F11 F12 F9 F3 F2
Column: pharmaceutics-18-00133.nxml-Table_1-Formulation

Genes (8): F11 F3 ATP5PF F2 F8 F7 F10 F9
Column: pharmaceutics-18-00133.nxml-Table_3-Formulation; pharmaceutics-18-00133.nxml-Table_4-Formulation

Paper: PMC12844697
